Gene lists read by software from the paper's tables and supplementary files (Rummagene). Names were converted to human gene symbols, whatever the organism studied; row order is not kept.

Genes (141): ABCB10 ABCE1 ABCF2 ACTB ADARB1 ADK AHCY AIMP2 AK2 AKAP1 ALDH18A1 ALDOA AMD1 APEX1 ASNS ASPRV1 ATAD3A BAX BCAT1 BOP1 BZW2 C1QBP CAD CANX CCND1 CCT3 CDC34 CDK4 CSE1L CYCS DBN1 DCTPP1 DDX18 DKC1 ECSIT EIF2B3 EIF3D EIF3G ELAVL1 ENO1 EXOSC7 FBL G6PD GART GCSH GOT1 GOT2 GPI GRHL3 H4C14 HK2 HLA-A HSP90AA1 HSPA9 HSPD1 HSPE1 HSPH1 ID3 IMPA2 KAT2A LDHA MIF MOGS MRPL12 MTHFD1 MYBBP1A NME2 NOP56 NOP58 NPM1 NUDC ODC1 PAICS PARP1 PFKL PGAM1 PGK1 PHB1 PHB2 PLAUR POLD1 POLR1B POLR3D PPAT PPID PRDX3 PRKACB PRMT1 PSAT1 RARS1 RBBP7 RCC1 RPL10 RPL13 RPL3 RPL6 RPL7 RPL7A RPS12 RPS16 RPS19 RPS20 RPS23 RPS7 RRP1B RRS1 RUVBL1 SCPEP1 SFXN1 SGK1 SHMT1 SHMT2 SLC1A5 SLC2A1 SLC2A3 SLC7A5 SMS SNRPD2 SNRPN SOD2 SRM TAF1D TAGLN2 TEAD1 TFDP1 TFRC TGM1 TIMM23 TKT TLE1 TMEM97 TNFRSF8 TP53 TPI1 TRAP1 USP36 UXT WLS XPO1 YBX1 YBX3
Column: JCB-120-18332-s003.xlsx-MYC-Dataset_Gene_ID
Caption: Supporting information  Click here for additional data file

Genes (59): ALKBH1 APBA1 CCL3L3 CCND1 CD53 CD74 CDK4 CISH CKS1B CYCS DDX18 ELAVL3 FBL G6PD GNL2 GTPBP4 HINT1 HSP90AA1 HSPA8 HSPE1 ID3 IFRD2 IL13 IL18R1 IL27RA IL2RB ITGB7 LCP1 MRPL11 MSR1 MTA1 NME4 NOS2 NPM1 ODC1 PABPC4 PDCD5 PDIA4 PGAM1 PHB1 PHB2 POLR2F PPA1 PSMD12 RAB8A RARS1 RPL6 RPP30 RYK SLC7A1 SMS SNRPB SNRPN TCEA1 TFRC TNFRSF8 TNFRSF9 TOM1L1 XCL1
Column: JCB-120-18332-s003.xlsx-CD3-Dataset_Gene_ID
Caption: Supporting information  Click here for additional data file

Genes (34): ALKBH1 CCND1 CDK4 CISH CYCS FBL GNL2 GTPBP4 HINT1 HK2 HSPA8 IFRD2 IL13 IL18R1 IL27RA ITGB7 KLF2 LCP1 LDHA MRPL11 MSR1 ODC1 PGAM1 PHB1 PHB2 PPA1 PSMD12 RPL6 RYK SLC7A1 SLC7A5 SNRPB TFRC XCL1
Column: JCB-120-18332-s003.xlsx-CD28-Dataset_Gene_ID
Caption: Supporting information  Click here for additional data file

Genes (31): ATP5MC3 ATP6V1F BAX NDUFA10 NDUFAB1 PPA1 PSMA4 PSMD12 PSME3 RPL10 RPL10A RPL12 RPL13A RPL17 RPL38 RPL6 RPL7 RPL7A RPLP0 RPS13 RPS19 RPS23 RPS24 RPS26 RPS27A RPS4Y1 RPS8 RSL24D1 SDHB SDHD SGK1
Column: JCB-120-18332-s003.xlsx-RICTOR-Dataset_Gene_ID
Caption: Supporting information  Click here for additional data file

Genes (58): AK2 ALDOA APOA4 BCAT1 CCL3L3 CCND1 CISH CXCR5 DKC1 EBNA1BP2 ENO1 FBL HSPA9 HSPD1 ID3 IFI44L IL13 IL18R1 ITGB7 KLF2 LSM3 NDUFA10 NHP2 NOP58 ODC1 P2RX7 PDE3B PDIA4 PGAM1 PGK1 PHB1 PHB2 PRDX6 PRKACB PRMT1 RPL10A RPL13A RPL15 RPL17 RPL3 RPL31 RPL38 RPL6 RPL7 RPLP0 RPS13 RPS16 RPS17 RPS23 RRS1 SLC1A5 SLC2A1 SLC2A3 SNRPD3 SPHK1 STAT4 TPI1 XCL1
Column: JCB-120-18332-s003.xlsx-TCR-Dataset_Gene_ID
Caption: Supporting information  Click here for additional data file

Genes (42): ALDOA APOA4 APPBP2 B4GALNT1 CCT3 CDC34 CLPP EIF3G G6PD GSPT1 GSTO1 HPRT1 HSP90AA1 HSPA9 IL13 KLK3 MATK MOGS MRPS18B NOS2 PDIA4 PGD PHGDH PSAT1 PSMA4 PSMD12 RARS1 RBBP7 RPLP0 RPS16 RRS1 RUVBL1 SHMT2 SLC2A1 SLC3A1 SOD2 STIP1 TKT TP53 TPI1 UBC USP14
Column: JCB-120-18332-s003.xlsx-NFE2L2-Dataset_Gene_ID
Caption: Supporting information  Click here for additional data file

Genes (18): BCAT1 BOP1 CCND1 CDC34 CKS1B DDX18 E2F6 FBL GPI HK2 MRTO4 PABPC4 PAICS PLAUR RFC3 RRP1B SIGMAR1 TRAP1
Column: JCB-120-18332-s003.xlsx-let-7-Dataset_Gene_ID
Caption: Supporting information  Click here for additional data file

Genes (17): ABCF2 CA12 CCND1 CDC14B DTD1 GFM1 IPO4 KPNA3 MLLT11 PISD PPIF PSAT1 RARS1 SLC25A22 SLC7A1 TPI1 TXN2
Column: JCB-120-18332-s003.xlsx-mIR-16-5p-Dataset_Gene_ID
Caption: Supporting information  Click here for additional data file

Genes (38): BRIX1 DDX18 DKC1 EBNA1BP2 EEF1B2 EEF1D GNL3 GTF2H3 GTPBP10 ID3 INTS10 LYAR MAK16 MRM3 MRTO4 NHP2 NIFK NOC3L NOL9 NOP10 NOP2 NT5E PITRM1 PPAN PRKACB PUS1 RPF2 RRS1 RSL1D1 SUPV3L1 TBL3 TESC TGIF1 TOMM40 UCHL5 WDR3 WDR36 WDR77
Column: JCB-120-18332-s003.xlsx-CST5-Dataset_Gene_ID
Caption: Supporting information  Click here for additional data file

Genes (101): AATF ACTB ADD3 ADH5 AEN AHCY AHSA1 ALDH18A1 ALDH9A1 ALOX15 APEX1 ARPC1B ASNS BAX BCAT1 BOK BOP1 CCL3L3 CCND1 CDC34 CDK4 CKS1B CLPP CNN2 CNN3 DDX18 DDX39A DSC3 E2F6 FBL FKBP4 G6PD GART GNL3 GPD1L GPI HDAC9 HK2 HSF1 HSP90AA1 HSPA8 HSPD1 HSPH1 ID3 IDH3G IL27RA ITGB7 KLK3 LDHA MRTO4 MTA1 MTMR11 NOS2 NPM1 NUDT5 PABPC4 PADI2 PAICS PGM3 PHGDH PLAUR POLD1 POLD2 POLR2E PRDX3 PRDX6 PRKAR2A PSMD12 PSME3 RAB8A RAD23A RBBP7 RFC3 RPN1 RPS6KA1 RRP1B SCPEP1 SGK1 SHISA5 SLC19A1 SLC2A1 SLC66A3 SLC7A5 SOD2 SPHK1 STEAP3 STIP1 TAGLN2 TFDP1 TMEM97 TNFRSF9 TP53 TRAP1 UBC UMPS UNG USP14 VEGFB XPO1 XRCC5 YBX1
Column: JCB-120-18332-s003.xlsx-TP53-Unnamed_1
Caption: Supporting information  Click here for additional data file

Paper: PMC6772115
